Paper: PMC4325319
Gene lists read by software from the paper's tables and supplementary files (Rummagene). Names were converted to human gene symbols, whatever the organism studied; row order is not kept.

Column: srep08408.nxml--Parameter
Caption: for each parameter used in this sub-model collected from various studies are presented in **Table 1**  The values for each parameter used in sub-model “BASIN” collected from various studiesD1D2D3D4D5K1K2K3K4K5K6K7K8K9K10K11K12K13K14K15K16K17K18K19K20K21KD
Genes (18): AR DIO2 DIO3 KRT1 KRT10 KRT14 KRT15 KRT16 KRT17 KRT18 KRT19 KRT20 KRT3 KRT4 KRT5 KRT7 KRT9 MAB21L3
